Paper: PMC4773201
Source: Rummagene, which extracts columns of genes from supplementary tables. Genes are given as human symbols even where the study used another organism, and not in the table's order.

Column: v1.xml-Table_2-Comparison
Genes (11): CCL17, CCL22, CCL26, CCR3, CD207, CD4, CD40LG, CPA3, FCER1A, IL13, LGALS3
